Paper: PMC8672471
Source: Rummagene, which extracts columns of genes from supplementary tables. Genes are given as human symbols even where the study used another organism, and not in the table's order.

Column: 12864_2021_Article_8213.nxml--Name
Caption: genes including VIPR2, GABRA1, PERP1, ZP1, and WISP12, et al., were listed in Table **5**  Primer pairs designed for quantitative real-time PCR analysisVIPR2GABRA1PERP1ZP1WISP1MC2RSTARD4NDUFAB1BCL2L14LOC424014ADRB2PRLLHSD17B1NCAM2CYP2D6CRHGHRHR-LRID4SSTR2CDKN1ASTARCYP11A1CCND1BCL-2CASP318S rRNA
Genes (26): LEPR, TSHB, MAP3K9, ID4, STMN3, SSTR2, RBP3, CRH, TRH, CDKN1A, NCAM2, NDUFAB1, RGS2, SPEF2, GABRA1, FABP7, HPGD, NPY4R, APCDD1, BMPR2, GREB1, VIP, GAP43, CYP2D6, APOBEC2, PRLR

Column: 12864_2021_Article_8213.nxml--Gene
Genes (20): ADRB2, NCAM2, CCND1, NDUFAB1, VIPR2, GABRA1, STARD4, CDKN1A, CRH, ID4, BCL2L14, HSD17B1, CYP11A1, STAR, CYP2D6, SSTR2, ZP1, CCN4, MC2R, CASP3
